Gene lists read by software from the paper's tables and supplementary files (Rummagene). Names were converted to human gene symbols, whatever the organism studied; row order is not kept.

Genes (17): SLC25A3, ATP5PB, SLC25A4, TIMM23, SLC39A1, BAX, UQCR10, NDUFA9, SLC25A5, MTX1, TIMM50, TOMM22, MCL1, SLC25A13, CISD2, COX4I1, FKBP8
Column: media-7.xlsx-Sheet3_STRING_analysis_proteins-Unnamed_3

Genes (21): ABCC1, SLC29A1, SLC16A1, GLG1, TFRC, ITGB1, ATP2A2, ATP1B3, SLC3A2, CLPTM1, PTPN1, SLC7A1, PTPN6, SLC20A1, ITGB2, ACSL4, KCNA3, BSG, CORO1A, SLC1A5, ATP1A1
Column: media-7.xlsx-Sheet3_STRING_analysis_proteins-Unnamed_4

Genes (31): RPN2, VAPB, HACL2, UBE2J1, SGPL1, STT3A, SPTLC2, STT3B, SRPRA, VAPA, ALG5, CCDC47, TRAM1, LNPEP, OSTC, LRRC59, SEC61B, SRPRB, RTN4, EMC1, RDH11, SPCS3, ESYT2, ARL6IP5, MOGS, SPCS1, MOSPD2, DERL2, OSBPL8, ESYT1, RAB14
Column: media-7.xlsx-Sheet3_STRING_analysis_proteins-Unnamed_5

Genes (16): COPA, COPG1, COPZ1, ARF1, COPB2, TMED5, LMAN2, ARF6, COPB1, COPZ2, SCYL1, TMED3, DIPK2A, TMED10, TMED9, ARCN1
Column: media-7.xlsx-Sheet3_STRING_analysis_proteins-Unnamed_6

Genes (17): TM9SF2, TMED2, TMED9, COPB2, TMED5, COPZ1, NCKAP1L, LMAN1, TMED3, TMED10, COPG1, COPB1, ARF1, COPA, COPG2, TMED4, ARFIP2
Column: media-7.xlsx-Sheet3_STRING_analysis_proteins-Unnamed_7

Genes (22): BET1, GOSR1, PREB, GOLGB1, STX18, STX10, STX5, SEC22A, BNIP1, STX12, GOLGA5, SEC23B, VAMP5, VAMP7, BET1L, SEC24B, SEC22B, SNAP29, USE1, YKT6, STX7, SNAP23
Column: media-7.xlsx-Sheet3_STRING_analysis_proteins-Unnamed_8

Genes (462): RAB11FIP5, SLC25A4, ANKLE2, CD5, NCEH1, ESYT2, TYW1, CUTA, MAN2A1, MAPT, SLC9A1, COPG2, GOLGA3, UGT1A7, RNPEP, CORO1A, BCL2, HSD17B12, ATP6AP1, ARFIP1, SLC3A2, USP19, SLC29A1, VAMP5, ATP6V1C1, SUN1, ARF6, DAD1, MLEC, EMC1, PARD3, PARP16, ITGAL, ERBIN, POM121, SNAP29, SLC16A1, GNAQ, CAPRIN1, DCAKD, PNPLA6, MTDH, CNN2, SLC75A1, MAVS, BNIP1, VAMP7, CD82, KIAA2013, ARL6IP5, CSNK2A1, CYB5A, ITM2C, VAPA, RANGAP1, MGAT4A, TRIM23, RCE1, ICAM1, SORBS1, SEC61G, ICAM2, TOM1, DNAJB12, MSTO1, CD63, EPS15, YKT6, GPAA1, ITM2B, LMAN1, SYPL1, SPCS3, CLGN, TMED3, BSG, RASA3, EPB41, GALNT6, ALG1, TMEM106C, SLC25A3, SLC25A5, EIF2B1, FUT8, STT3B, TMX2, ATP2A2, COPB1, OSBPL5, COMT, MTOR, ACTL6A, FCER1G, AAAS, TEX264, ITGB1, SPTLC2, CDC42, SLC1A5, LRP1, APMAP, RALBP1, SRPRA, CCDC47, NUMB, CSF1R, ERLIN2, GNAS, SEC61B, SIGIRR, ABCC1, OSTC, ARCN1, ABCB1, VAPB, TCIRG1, STX18, SLC19A1, ALG5, HEG1, TNFRSF8, RPN2, TOMM22, SLC33A1, ITPR1, SRPRB, DNAJC1, PIKFYVE, COPA, SNAP23, CBL, SGPL1, SYNGR1, MPZL1, CSMD2, DERL2, FKBP11, NUP62, LAMP1, LBR, ORAI1, CCDC88A, SLC1A4, HLA-DRA, ATF6B, MAN1A1, RAB35, RAPGEF6, NOMO1, KCNA2, FAM171A2, NF2, NUP98, RER1, AP1S1, STIM1, TMX4, SYNGR2, BPNT2, AGFG1, SLC25A13, EVL, ALG11, ASPRV1, ADAM17, SIT1, ABHD12, XPO1, PTK7, MGAT1, RAE1, ATP5MK, LGALS3, PNPLA7, SIRPA, NCKAP1L, LEMD3, ZYX, LCK, PIGS, ADRM1, ABCD3, TMED2, SLC7A1, CNST, SLC39A1, KPNB1, KIAA0319L, TFRC, SLC12A2, CLPTM1, LMAN2, PSMG1, MAGI1, EPB41L2, RTN4, ARRB2, ACSL5, ARF1, SLC12A9, UBE2J1, CD81, CD2, CDK5, JAM3, MGAT2, MSMO1, FAR1, CLIC1, PTPRK, IL2RG, TMED5, NDUFA9, MRC1, PREB, ALDH3A2, NPC1, MARCKSL1, TUSC3, GGCX, PTPN6, ACBD5, GPNMB, HLA-G, CYP51A1, CD3E, ITGAX, SOAT1, PRKAR2A, KIRREL1, SPAG9, ATP5PB, EMD, PARP1, SORL1, MAOA, XPO7, MCL1, ATP2C1, PTPN2, HMOX1, ITPR3, SEC22B, SPN, EBP, SELPLG, ASPH, CD3G, IGF2R, TMED7, NCLN, TRAM1, KRTCAP2, SEC23B, GOSR1, ELMO1, RRBP1, PKP4, TAPBP, DHRS7B, FDFT1, LRRC59, SLC20A1, COX4I1, CD7, RDH11, CD247, ATP2B4, UQCR10, DLG1, TLR2, ESYT1, MOGS, POR, ITGB2, TIMM23, TSPAN7, TRAF3IP3, CUX1, NUP210, HMGCR, KLRG2, NUP153, ITPR2, PIGU, MYOF, TMX3, ARFGEF2, RPN1, HMOX2, DPM1, CISD2, SLC20A2, NUP214, POLR2M, SSR1, ATP2B1, COPB2, OSBPL8, PRKCB, VRK2, CYB5R1, EPHX1, ITGA4, NUP85, IPO7, CD68, MAGT1, SEC24B, STX5, CDKAL1, PICALM, PIGT, LMTK2, ACSL3, MTX1, STX12, ERAP1, ABCA1, SLC7A6, XXYLT1, TMED9, NBEA, PLSCR1, ABCF2, STOM, IGSF8, B3GAT3, SEL1L, NUP107, TOR1AIP1, CANX, PTPRC, KPNA3, SLC16A10, MPP1, USO1, SLC12A7, ACTN1, NECAP2, MAN1B1, PTPN1, AP2S1, CYB5R3, SHC1, NUP160, KTN1, ICAM3, NDC1, MYH9, LRP6, TNFRSF1B, CYP20A1, CD99, LNPEP, CPD, ATP1A1, ANPEP, EBAG9, ADAM10, CD180, FLOT1, DPM3, COPZ1, MADD, TMPO, CYBB, ABHD13, CLIC4, TRPV2, LRP8, TMX1, FKBP8, TIMM50, DHCR7, GOLGA5, SPCS1, RANBP2, ANKFY1, ADGRE1, GALNT2, NPLOC4, BET1L, NEO1, KCNA3, BAX, PLXNA3, EMB, HLA-A, DAB2, SSR4, MAN1A2, TRAT1, TM9SF2, STX10, DEGS1, PTPRA, GALNT7, NUP88, SLC12A4, ATP1B3, USE1, FADS2, DDOST, C2CD2L, HNRNPM, SLC12A6, CLCN3, VAT1, DERL1, RAF1, GLG1, CD3D, BCAP31, CXCR4, ACSL4, SEC22A, HACL2, RAB14, MOSPD2, GDPD1, SLC30A5, HS2ST1, CD1A, SYNRG, PAG1, PECAM1, NOMO2, TAPT1, ATP7A, GOLGB1, PLXNB2, B4GALNT1, AMFR, ZAP70, SPTLC1, AFDN, M6PR, STT3A, LMNB1, TMED10, STX7, ARFIP2, IPO5, ZFPL1, ACSL1, BET1, GALNT1, SBF1, CSK, UBIAD1, NUP50, COPG1, MSN, AP3S1, PIGK, HDLBP, NUP133, ATP5F1C, TMED4, SORT1
Column: media-7.xlsx-Sheet4_Mem_proteins_JTCvsBV2-Unnamed_2

Genes (78): PTPRA, HLA-DRA, KIRREL1, ATP1B3, TFRC, CPD, PTPRC, LNPEP, BSG, ITGA4, KIAA0319L, EBAG9, HLA-G, COMT, STOM, ICAM1, CD1A, KIAA2013, ICAM3, CD99, APMAP, LRP6, ANPEP, JAM3, SLC3A2, ABHD12, FCER1G, SIRPA, KLRG2, CD180, PAG1, SPN, C2CD2L, ITGB2, SIT1, CSMD2, MPZL1, TLR2, TRAF3IP3, CD2, ITGB1, SELPLG, PECAM1, TNFRSF8, SIGIRR, PTK7, HEG1, ITM2C, CD7, PLXNA3, TRAT1, CD3D, ADAM10, HLA-A, CD5, IL2RG, IGSF8, CD247, CD3G, MRC1, ADAM17, GDPD1, PLSCR1, CSF1R, ITGAX, PTPRK, ABHD13, CD3E, FAM171A2, EMB, ICAM2, NEO1, VAMP5, LRP8, ITGAL, PLXNB2, LRP1, TNFRSF1B
Column: media-7.xlsx-Sheet5_Plasma_mem_JTCvsBV2-Unnamed_2

Genes (1630): TRAF3IP2, COPB1, SGIP1, BPIFB4, KCNN2, SLC25A28, USP31, IQGAP1, TENM3, EPHB4, TMEM116, RGS1, SMG6, GLS, B3GNT2, PCLO, MESP2, ETV3, ARAP2, PCDH8, DLGAP1, KSR1, SIDT1, ITGAL, CDC42EP3, HS3ST1, BTRC, ERG, CNRIP1, PRKG1, ADGRL2, FLACC1, ZNF679, SBK1, TSLP, BACE2, PXT1, PADI2, TENT4A, PKIA, PSMD14, DCHS2, DR1, TNFRSF11A, MRGPRE, SLC1A2, BSN, HLA-DRA, ALDH1L1, G6PD, HAPLN4, CXCR4, NRCAM, IRF6, PHACTR2, RPH3AL, KLF3, RORC, VMP1, ATF1, LIMK1, CPXM2, LPIN2, POLR1H, SBNO2, CWC22, TCF7, MAPK14, MSH2, GBGT1, ABHD8, RBPJ, GNA12, MET, PLAC8, CELF2, LAMC2, SYCP2L, CACNA1I, POP7, F8, GPR174, OR2I1, LRRK1, PTPRO, PSMA6, BCL2L12, PDE1C, KEAP1, IP6K3, JPH3, PRPS2, CPT1C, TNFAIP8, TPD52, RBBP8, ITGAM, PLB1, GAK, TNFRSF13B, TOP3A, ETV3L, ARL14, C12orf42, GAL3ST2, BRD2, DKKL1, CUTA, MSH5, DEAF1, SIRPD, MEFV, IL12A, ATXN2L, FOXP1, IFNAR1, RAB5C, CYTH1, SEC61G, PRKCB, LITAF, AGER, TLR4, GPA33, ZBTB38, ITGB8, NADSYN1, CHMP4B, AXDND1, PFKFB3, CTTNBP2, GNG2, KLF2, ZNF366, TNIP1, CCHCR1, ALDH5A1, ICA1, ZNF568, BLK, JADE2, AHR, AP5B1, ANK2, SKAP2, EXD3, BRAT1, SOX5, NRROS, TNFSF4, NCF2, ERBB2, PLA2G4A, MACO1, CDH23, GPSM1, LAMC1, YDJC, PREX1, SLC12A1, ADAMTS6, C6orf15, KIR3DL2, TMEM106B, CD200, C1orf141, CFB, CYP4F8, SYN2, SLC39A8, NELL1, KPNA7, TRPS1, GRB10, SATB2, BZW2, ALPK2, LTBP1, EBLN1, RNF182, SORCS3, ATP8B2, VEGFA, NSF, RNASET2, GPSM3, UCK2, TYK2, ZFP90, DUSP22, STAT1, IL2, SOX8, NPAS3, CORO1A, CCR6, MAML2, AGPAT1, MLANA, USP8, MINK1, FANCA, PDK1, PRRX1, GNG4, GBA3, C1GALT1, STMN3, SPDEF, ELAC1, NEK6, FASLG, HTD2, BMAL1, SLC44A4, LST1, RFX6, GPR18, SPEF2, PRDM1, EDIL3, PDE4A, DRAM1, VANGL2, OTUD3, TMEM258, SUMF1, AFF3, CD58, LMBR1, DARS1, ABL2, BCL2L14, IPMK, CABP1, CPT2, TLL1, SLC25A19, PHRF1, DENND1B, AIRE, LSP1, RNF19A, ARHGAP27, KCNIP1, CFAP45, IL1B, BANK1, TNFAIP3, BUD13, BRINP1, PLA2R1, ZMIZ1, TEC, CIMIP7, RNF186, MYO16, MB21D2, BOD1L2, EHMT2, QRFPR, UQCR10, HORMAD2, SNRPC, CDK12, NDFIP1, C1orf52, MAPT, GALNTL6, CD37, FNIP1, SLIT1, JAZF1, CTNNA3, BCL6, TNFSF15, UBLCP1, MOG, TEX51, POM121L2, H2BC15, MICB, ZSCAN26, PTPRD, SIGLEC5, PBX2, SPDYE3, SHC1, KIT, TNS1, ZSCAN9, CDKAL1, DPP4, HLA-DPB1, MAP2K4, UBE2V2, CTSH, HLA-A, FCRL1, CLCA2, ILF3, NOTCH1, SEMA6D, SH2B1, SS18, LEKR1, PHIP, DLGAP2, MACIR, KCNJ6, CCR7, CCL2, DHCR7, SFMBT2, XRCC5, GRM7, CBLC, EXOC2, PTTG1IP, CASP7, ABHD16B, TMEM179, LRRIQ4, KAT2A, TMEM187, PITPNM2, CPNE5, TMEM86B, BACH2, SPATC1, MEOX2, CIITA, MAMSTR, SORCS2, GRB2, NSL1, GATD3, P4HA2, ADAMTS12, SIRAL2, ARAP1, CD247, PLGRKT, ZBTB7C, TAP2, TGFBR2, CX3CR1, MYL2, PHB1, MICA, ZBTB34, CERCAM, RNASEL, TMEM47, ETV7, BTNL2, SYNGAP1, SPPL3, HLA-B, PDE4B, ZKSCAN3, TIMMDC1, LAMB1, PHKG1, SLAMF8, CR1L, ARRB2, DLD, SCAMP5, NEGR1, NEURL4, DEMA1, SLC7A10, NTN1, TRIM42, NAB1, SFMBT1, DTWD1, BTN2A1, SPIN3, PLCG2, COL19A1, SRRM4, OR9H1, TLR2, PKIG, CLSTN2, ZPLD1, ITGA4, RPP14, CDYL2, SLC15A4, LY75-CD302, ASB3, CNTNAP2, SYT16, UBASH3B, CNTN4, TNFRSF14, NKD1, BANF2, MTG1, TMEM235, CCL21, UBAC2, SCUBE1, GFI1, PRR5L, SULF1, CDK5RAP2, ARHGAP15, MDFIC, SLC34A1, TSEN2, CD226, SERPINA1, RELA, EVI5, SPRED2, MGAM, SLC22A23, NTNG2, SRRT, POFUT1, PTPN1, CCL22, ACAD10, MAST4, CREM, POT1, SYNGR1, FADS2, IRF8, PRKCQ, RXRB, UNK, SLC2A4, AIF1, RSPO3, ABI1, ZC3HAV1, C2, USP34, ACAP1, DSE, FKBPL, ADAM30, GP1BB, DDAH1, IQCB1, ZAN, LCP1, POM121C, SAMD9L, CCNL2, DOCK7, BOLL, IL10RB, CCL19, EHF, FRMD5, OS9, SGSM2, RTF1, LRRK2, IRF3, ALDH2, STK11, AQP12B, SLC9B1, CNTN5, TMEM50A, MUC19, RBX1, PPM1G, C1QTNF12, IFITM3, PADI1, HLA-DQB1, SLC39A11, DCLRE1B, ERAP1, EIF4H, ZFHX3, CARD10, RASGRP1, ZSCAN16, ARID3A, TUBD1, DNMT3A, ZSWIM6, ZNF652, TERT, CCR4, RPS6KA5, IL18RAP, GUCA2B, SEZ6L2, AAMDC, TRAFD1, RNF5, ZKSCAN8, MAPK10, TM2D3, PLPP3, SFTPD, FLOT1, SETD1A, ERGIC1, FAM241B, KCTD6, VTCN1, LRRTM3, VAV3, RDX, TRIM71, MCTP1, KIF21B, TSHR, BTN3A3, RARB, FCGR2C, CBLB, EGFL8, CYTH4, CSGALNACT2, MS4A10, RAVER1, CLIP2, FBXL13, EEPD1, PDE10A, MGAT5, MIEN1, IL10, VTI1A, BAG6, GPANK1, TNXB, OPCML, RGL1, COL5A1, CMKLR1, ARHGEF12, SFTA2, KIAA0319L, EOMES, BAD, LUZP2, ZSCAN12, CAPSL, RAB44, MAP3K8, MSI1, ZNF433, PRDM16, ARHGAP31, TC2N, HLA-F, HORMAD1, IL33R, HUNK, SLAIN2, DOCK8, JDP2, DRC5, IL18R1, STAT2, MARCHF7, INTS11, NPEPPS, MAGI3, SCAF11, MTHFR, FOSL2, FEN1, C16orf96, CFH, SBSPON, PLCB3, ADCY3, FCHSD2, CHRNA1, IL1R2, RGS22, TXNDC11, IL2RB, LDB2, AKAP13, CDH1, PLA2G5, COL13A1, APOM, CLEC1A, HSPA6, CYRIB, C4orf17, NKX2-3, RUNX1, ZFP57, PPP1R1C, CBFA2T3, PVALEF, CDHR3, FCGR3A, FBXW8, LRIG2, SMTNL2, CYSLTR2, MERTK, LURAP1L, IKZF2, GTF2H4, PLCL2, HIBCH, INS-IGF2, TP63, SMAD3, DAPK2, UTS2, IPCEF1, PLEC, NFIA, SCGN, PDZRN4, IL20RB, SLC35F4, TRIM26, TLR7, TCERG1, ANKRD27, GP2, XKR6, TAPBP, GABBR1, RAD51B, PLCL1, MFN2, SH3BP2, NCOA1, TNFSF8, ARL11, SYT1, UBR4, TET3, SLC9A9, MEI4, SLC60A2, CTH, TCP11, SERINC5, SPATA31F1, CXCR5, ZNF76, HLA-DQA2, DDX6, DMRTA1, NFKBIE, COPS8, GCH1, PPA2, PRKCH, NMNAT2, CBLN2, RPS9, FAM120B, EDEM3, NOL4, CAPZB, H4C8, DENND3, ANLN, PTPRM, RAD50, HLA-C, FBXL17, ESPN, GSDMB, ZFP36L1, MSRA, CPVL, FARP2, VSX2, IRF5, CHST12, NOTCH2, WHR1, GPR65, DAD1, ADAM15, CCN4, PLD2, FAM107A, TTC33, NACC2, TMEM174, DIPK1A, PDE8B, RTKN2, FRMPD2, DUSP7, DOT1L, SLC9A4, IL6R, LCE3B, ARID5B, GLTPD2, BICD1, CHP1, MAF, ATP6V1G3, NCOA2, TSFM, PIP4K2A, ELP3, LCOR, TSBP1, MALRD1, GDI2, IFNGR1, RELN, MAGI1, IL7R, RPS26, SLC38A1, PADI3, MARS2, TOX, RPS20, HLA-DQB3, TTC34, NEDD4L, CYP24A1, RPAP2, HLA-DRB5, SULT1A1, GZMB, ATF6B, NECAB2, SDC2, FBXL20, PSMB9, THEMIS, GRIK4, TRIM14, ACO2, ANKRD55, ABCB5, PPP2R3C, NR1D1, TNFRSF1A, R3HCC1, TNRC18, ZNF316, GPR35, CCDC136, NSMCE2, PLEKHM1, LZTFL1, KIF1B, C11orf21, C1QTNF6, ANXA6, ASAP2, NUPR1, CD6, PLAU, IL12RB2, SPATA13, GCKR, SPC24, ADO, CFAP263, LYZ, FMR1NB, SLC25A24, FDFT1, KLF12, NLRC5, FAM193A, DUSP29, CSMD1, L3MBTL3, OR5V1, IKZF1, IL23R, AHI1, CSK, TMEM132C, TRAPPC10, TNIP2, ANXA3, EDARADD, ANKS1A, PPP5C, TASL, CDC42SE2, ZNF804B, KLRG1, OR5B21, ICOSLG, SERTM1, WDR46, CSF2, MAPK1IP1L, OR4A15, CX3CL1, HECTD4, CEPT1, NKAIN3, C10orf67, KCNQ4, INPP5B, PCSK5, KLHDC8B, BLTP3A, SIRPG, CCNY, TRHDE, ILRUN, AFF1, PDHB, MAGT1, PRICKLE2, MAPKAPK2, TNPO3, DAP, RNF220, LEF1, CD28, IL1R1, CD244, ZNF438, GPC5, HBS1L, SERPINB6, HIPK1, SEMA6A, CDKN1B, UBE3D, M6PR, CLEC2D, BLTP1, PRSS54, PPP2R2A, ZNHIT3, PLXNC1, IRAK1, GRAMD1B, NPHP1, SLC17A2, TNIP3, EXOC6, OAS1, EYA1, SUFU, CIT, USP18, IFNGR2, RASGEF1A, TGFBR3, ACTA2, HLA-DMB, TNFSF14, PPP2R5C, NEDD4, CARD11, CREBL2, RETNLB, C1QL1, DPP6, ZDHHC23, WSB1, ARHGAP4, DUSP16, LILRB3, PLEKHA1, ATP2A2, ARMC3, NFAT5, IGF2R, FLNB, DRAP1, PSORS1C1, TICAM1, ANO6, RING1, PDCD5, RORA, MYRF, SLC22A5, ZSCAN23, SSTR5, PUSL1, MANBA, PSMD1, LBH, REXO2, TM9SF2, TYR, TLR3, CDH18, NRG3, CAMK1D, PXK, CLDN23, AIFM2, MYO5B, FLT3, RIN3, STAT5B, ZNF831, GLDC, INAVA, ABHD17C, PHACTR3, SLA, CAMK4, LIPG, PSMD5, INSL4, FCGR2A, TARBP1, SCN10A, PDHX, PDGFB, TBX6, ETV6, RMND5A, THSD7A, SVIL, LCN6, ZGPAT, ERBB3, GSAP, STK10, STAT4, APEH, BIN1, CLNK, NFKB1, PTPRH, PHTF1, TMCO4, HGFAC, ITPR3, NUP210, WNT9B, SLC8A1, IL19, SCT, CAMK2A, EGFR, C5, ADPRH, NCKAP5, GPR78, KIF5A, ETS1, SCAMP2, FAM194C, ABCF1, NCR3, PPCDC, ZBTB46, PSG1, TFCP2L1, SNAPC4, PLEK, TBC1D8, DDA1, NEK5, CPEB4, IZUMO3, ZNF774, HINT1, DCTD, EDEM2, TBC1D1, BTN3A1, CRB1, DRGX, CCR2, RFT1, CYP21A2, TRIL, GMDS, MIGA1, THADA, TDRD15, PRR15L, TPRA1, SMG7, PROCR, CASP8, NCF4, TRIM31, SLC6A15, TET2, VCAM1, SAE1, RASGRP3, SYVN1, CCL11, VPS37C, NEO1, CUEDC1, INSL6, SRCAP, TM2D1, AGAP2, SLC9A8, EPHA4, LZTS1, NCOR2, LAMA2, LHX2, CXCL13, FRYL, GIGYF1, LRRC56, ZC2HC1A, C14orf132, PSORS1C2, CCL20, VARS2, IL6, TMEM244, HIP1, SMIM31, SKAP1, PPP3CA, FANCL, NXPE3, MPHOSPH9, IFIH1, CREG1, PUS10, HLA-G, FYN, FNBP1, OAS3, CUL1, PRXL2B, HTR3A, PPARD, ICOS, TNS3, CSF2RB, TAGAP, ELL, PLCXD2, EFNA4-EFNA3, FAP, RGS21, TMEM131, TTC28, LYST, SDK1, PLAT, PHYKPL, FERMT1, ADAD1, GRIN2B, C20orf202, LINGO1, TEF, KATNAL1, LPIN3, TBX21, TOMM7, TNFRSF11B, F5, RNLS, C4B, ATXN2, TSLIG3B, TNF, SNX20, CEP43, MYBPC3, DAP3, C17orf67, BATF, TMEM170A, QTMAN, HERC2, EMSY, MYO5C, ANKRD16, SYNPR, SMOC2, GLYAT, NFKBIZ, THSD7B, RMI2, TMEM8B, SLC30A7, LSAMP, IL12B, SYNGR2, CRYZL1, COX19, IKBKE, VDAC1, CD80, PRTN3, PHF19, HDGFL2, TMEM114, CLEC16A, PPIL4, BCL2L15, TMEM50B, PRICKLE1, CUL5, GRID2IP, SPATA31H1, ADAMTSL1, PRSS16, SLAMF6, RGS10, RIPK2, DPH5, SYPL1, ARIH2, EGFL6, FAM216B, SMC1B, CHD5, FPR1, TRIM2, CACNA2D1, NUBPL, TEAD2, RAP1A, PRR12, MAGEC2, NDUFA10, N4BP2, RHOH, KMT2B, IL22RA2, IRF4, CENPU, TEX48, UBE2E2, PABPC5, IFNA14, MFHAS1, ATP6V1G2, NELFE, ITGAV, NCOA5, ITK, PSTPIP1, SMO, HLA-DPA1, FLI1, PTPN22, CRTC3, LNPEP, NLRP11, SLC68A1, SLC44A2, IL2RA, FAM171A1, TGFA, TRPM3, ATG5, MAZ, SHISA9, PDE2A, IKZF4, HLA-DOB, TPO, TSPAN14, ACOX2, CARD9, NTRK1, RPGRIP1L, ITGB3, CEP170B, SLC17A3, CDHR5, MAPK1, DTNB, SLC2A4RG, RTL6, PTK2B, MPV17L2, TOM1, FCRL3, SLAMF1, VSTM2B, SPRY4, KCNH7, IQCN, TMEM39A, CASP10, PPP1R10, MAPKAPK5, NFKBIA, PADI4, ANO4, ZNF689, UBE2B, TRAF1, IL21, DDO, PER3, ITLN1, MPO, UAP1, GTF2A1, FRMD4A, AHNAK2, NOS2, MTF1, ACOXL, SGCD, FADS1, SLC25A26, IRF7, LAT2, TAF9B, GABRR2, DEF8, STAT3, COG6, IQCJ-SCHIP1, OSMR, MEF2B, ELF1, OR11H7, RABGEF1, CYCS, CHSY1, MST1, FBXL19, GTF2H1, COQ8B, FAM76B, SENP1, GPBAR1, CCL7, KDM4C, GATA3, GRHL2, EPS15L1, GRAP2, MMEL1, OLFM3, SWAP70, CSNK2B, FBLN7, TMEM151B, KRTCAP2, FUT2, MUC22, PHLDB1, TWF1, PUS7, OR2H2, IL27, FMN2, NFATC1, TMBIM1, ZBTB9, AGBL2, CAVIN1, TXK, KPNB1, MANEAL, PGBD1, PTPN11, SEMA5A, DAB2, SCAMP3, SLC13A4, KDM4B, GATA4, HDAC7, INKA2, ADCY7, CPAMD8, RPL3, HMGN4, NEU1, NOLC1, PARP6, BMP3, LACC1, GTF2I, VHL, ZBTB40, FOXO3, MECP2, MAN1A1, RAB23, C3, IL17REL, KSR2, KCNB2, CENPO, DCBLD1, TNPO2, SIAH3, CD27, TMC2, MEF2C, SMYD3, WWOX, TELO2, SLC17A1, UBASH3A, HDAC9, LTBR, ATP1B3, ELMO1, CLN3, PLD4, SLC22A11, COL11A2, SPMIP7, ATG16L1, NCF1, HSPA1L, OLFML3, NLRP1, FSTL4, RPS6KA4, TXNDC16, RUNX3, CAMK2G, PPP2R2B, DNASE1L3, RGCC, CDH13, NCK2, GRHL3, GRP, NFKBIL1, SYNDIG1L, SDF2L1, OVOL1, TRAF6, HHAT, HLA-DQB2, PTCHD3, USP1, ATXN1, GIMAP6, NUAK1, CLEC10A, COG2, GYPC, ABLIM3, PID1, BTBD8, CD48, SIPA1, TRIM49, GABRA5, DGKQ, ITGAX, TIMD4, DOCK10, IKBKB, PPFIA3, SAMD12, LRRC34, PTGIR, PARK7, CHD9, IPPK, SMAD7, FUT8, NAV3, MUC21, MACROD2, GALR1, CDC37, RGS14, UPP1, GLIS3, PHC2, SETBP1, PNKD, ERAP2, JAK1, KLF6, SP140, TRIM39, PRRC2A, GRK5, IKZF3, LILRA4, RAB2A, NPHP4, SLAMF7, FCAR, FAS, IMPG2, HLA-DQA1, UBE2L3, EFEMP2, PNPT1, POU5F1, CELA3B, TOX2, GRM5, ABO, LDHD, RAB5B, MICAL2, PTPRC, TRAF3, CDH3, FGF12, NAV2, FAM167A, FOS, CDK6, CCND3, MYNN, TG, MALT1, NUCB2, ANAPC4, SLC16A10, ZNF521, HLA-DMA, CDC14C, CDK18, TAP1, CMC1, IRF1, RTEL1, RIT1, SMURF1, SLC43A3, GLT1D1, FCRL5, OBP2B, FCGR2B, SLC6A9, PRDX5, LIMK2, WDFY4, PGAP3, MXI1, GLI3, CCDC88B, B3GALT6, ACTR1A, INPP1, CLYBL, SSBP4, TRAT1, PTPN2, SAMD5, ZPBP2, ZHX3, EAF2, NOL4L, RABGAP1L, LPXN, VAT1L, SLC6A16, PSMB8, CCRL2, CELSR3, CLIC4, RALY, CTLA4, ARHGAP18, LONRF2, PIK3R5, PAXIP1, GDF15, SMCHD1, EEF1AKMT2, MORN1, FIBP, CD86, FUT1, ATP8B1, ANTXR2, RALGPS2, NR5A2, PAPOLG, PRAG1, ALK, ALPK1, PTCD2, YWHAG, CERS3, IL1RAPL1, PPARGC1B, RPS6KB1, MPIG6B, BCL2, GTF2IRD1, KALRN, MAP3K7, SUOX, NT5C2, FAM241A, SLC2A13, ERI1, VAV2, PPBP, ZNF629, CARMIL1, STAG1, RSBN1, SH3PXD2A, FKBP5, GMCL2, IRGM, PKD1, ALMS1, DCTN3, PINX1, GPR183, KCP, HLA-DRB1, GALC, POU2AF1, REL, AKAP11, REEP3, DPF3, IFI30, CYP27B1, FBN2, RERE, CXCR1, SCUBE3, TSC22D1, LRIT2, GABRB3, XCR1, TRIM15, NOTCH4, CCR3, PLEKHG5, MARCHF1, KLRC4, CTIF, LMAN2, RREB1, SYNPO, PTGFR, GPR19, BABAM2, ACTR2, IFITM2, HLA-DOA, RASIP1, INS, NXPE1, FNDC3A, DENND1A, ICAM3, SEC11C, TAOK3, HSPA1B, ATP6V1C1, BBIP1, ARHGEF3, RPS18, RABEP1, CD69, RBM17, SMIM29, ANGPTL5, PANX1, MLN, LPP, RBFOX1, ASAP1, ITPR1, RCAN1, NOD2, CASTOR1, IL21R, JMJD1C, PPARG, DNMT3B, HACE1, LCAT, ZNF627, GSDMA, IFNLR1, LRRC25, CD83, CD40, CD3E, PARP12, MFSD6, ST8SIA4, NAA25, DAG1, SYSRN, SH2D2A, CPA4, ICAM5, CRK, HIVEP3, TPCN2, SMARCA4, SLC15A2, SLC29A3, TRAPPC11, FDX2, TM9SF4, SH2B3, MYL4, JAK2, PRR3, CRTAP, IFNAR2, STIM1, ARHGAP26, LTA, PHGDH, SMAD1, RIC8B
Column: media-8.xlsx-Sheet1_Overlap_JTC_vs_risk_gene-Overlapping_proteins_between_autoimmunity_risk_genes_and_JTC_s_Kv1_3_interactors

Genes (177): BZW2, LNPEP, CASP8, SCAMP3, TM9SF2, EXOC2, EPS15L1, STAT1, CD247, NFKBIE, HBS1L, BCL2, PPM1G, SMARCA4, TCERG1, ITPR1, SMCHD1, PIP4K2A, MAGI1, SYNGR2, USP8, ITK, NEDD4, SWAP70, PLCL2, PTPN1, PSMB9, LPP, BABAM2, SEC11C, AGAP2, FADS1, PTK2B, TELO2, HLA-G, DOCK10, LMAN2, ATP2A2, DOCK7, ICAM3, GAK, FADS2, ATXN2L, CEP43, NEO1, NUP210, ELMO1, APEH, AKAP13, PRKCB, ATP1B3, RUNX1, TPD52, ITGAL, RAB5C, FNBP1, UBR4, DARS1, WWOX, SMG7, UBLCP1, SLC38A1, SCAMP2, EIF4H, SNRPC, CSK, TAOK3, G6PD, CSNK2B, GRAP2, NELFE, SKAP1, ARAP2, LPXN, ANXA6, BAG6, CDK6, PPP2R2A, MAPT, HSPA6, RABGAP1L, ARHGAP4, CLIC4, SENP1, HLA-A, RGS14, C1orf52, PLEKHA1, SLC39A11, PTPN22, FLNB, PTPN11, TOM1, PARK7, ZC3HAV1, CYRIB, CAMK4, ALMS1, VAV3, CUTA, TM9SF4, IQGAP1, ARRB2, DHCR7, ERAP1, CXCR4, CD3E, CLEC16A, ANKRD27, N4BP2, CHMP4B, DDX6, HINT1, GDI2, ANO6, KPNB1, PSMD14, FLOT1, ABL2, COPB1, AKAP11, TRAT1, LCP1, PRRC2A, ARHGAP15, STAT2, ITGA4, TNPO3, ACTR2, STAT3, SLAIN2, BICD1, TAP1, UBAC2, FRYL, CAPZB, NCK2, NPEPPS, KIAA0319L, ABI1, PRAG1, CORO1A, LZTS1, INPP5B, RAB2A, PHIP, THEMIS, IRAK1, PSMD5, GMDS, CIT, UBASH3A, UTS2, AGPAT1, GTF2A1, XRCC5, TNPO2, SLC30A7, MINK1, M6PR, PRR12, PSMD1, SHC1, ANKS1A, PTPN2, CDKAL1, SYPL1, FDFT1, CDC37, FUT8, IGF2R, ABCF1, NT5C2, STIM1, RBM17, ERGIC1, ARHGAP27
Column: media-8.xlsx-Sheet1_Overlap_JTC_vs_risk_gene-Unnamed_1

Paper: PMC11760797 (part 5 of 6)
